Source: Rummagene, which extracts columns of genes from supplementary tables. Genes are given as human symbols even where the study used another organism, and not in the table's order.

Genes (466): CALM1 CES1 CUL4A ANGEL1 IL11RA N4BP2L2 ATP6V1A NMNAT1 LTBP4 NUDCD1 PMEPA1 MRPL49 TMEM203 RRAD LY6K TBC1D10B RHBDD2 SELENOW RPS7 SPR GTPBP1 PSPH HAO2 D2HGDH ACER2 WDR45 CUEDC1 UBASH3A KMT2A KLLN S100A14 NECAP2 ZNF34 FRA10AC1 JRK KIF21A POFUT3 TRIM7 DARS1 SREK1IP1 HSPA4L ZNF473 OPA3 NAT8 TSNAXIP1 DRAP1 P4HA2 STAT6 HUS1 KBTBD7 PFAS SLC33A2 SLC9A1 TMED3 PSMB3 RABGAP1L HSPE1 BRF2 CRY1 ZNF207 MAF1 NAA50 MED23 MAP7D1 MIDEAS CSF3 PGAM5 TSEN34 OSGIN1 COX16 ZFAND2A KAT7 ENY2 BRMS1 MBD4 AK4 SF3A3 KANSL1L TNPO3 ATP2C1 AANAT IMP4 HSP90AA1 SHARPIN MAP3K7CL APP HSPA6 EIF1AD RPH3AL SHF LRRC59 SRRD WDR38 FBXO31 UBFD1 MUL1 CGAS PRDX5 SPPL2B GUSB PTP4A2 TIGD6 SPATA21 DPAGT1 EEF1G ATF3 RANGAP1 CKS2 PRAF2 CCNL1 POLL FBXO15 CCT3 RPL13 PABPC1 GLA TRMT112 MRTO4 KNTC1 GNA15 DTX4 PSMD3 KLHL25 PEX3 NSA2 PPM1A MRPS18C CRYZ MRPL13 GABRE CRELD1 TM9SF4 CCT5 MMP11 CPAMD8 NDOR1 MROH6 BAG3 ZBTB25 ALG10 LZIC SOS1 KCNIP3 HPS4 TRAF3 GPR4 RSRC2 PTEN KDM1A TMEM222 LRP12 FBXO47 ANG FRMD8 DNAJB4 KLHL26 SPHK2 MRPS23 CACYBP SLC5A3 LCE1E HSF1 MAT2A KPNA1 ZFTRAF1 USP30 TCP1 DCAF17 MRPS6 MLX GOLGA3 NEIL2 S100A16 HELQ TMEM95 CIAPIN1 SERPINB8 TRAPPC9 BMS1 TRIB3 SCFD1 HEATR6 ZFP36L2 SUGT1 PBLD MAP2K2 ZSCAN22 ZNF180 UBE2O TECR SYNGR2 NUDC ZNF526 TAF7 NBL1 TCTN1 SRSF7 DNPH1 KLF10 CAV2 EARS2 HNRNPA2B1 AK3 IFNGR2 MRPL16 GPBP1 DNAJA4 UBQLN1 MYL6B CLIP4 ZCCHC2 DGKE RANBP10 DNAJB1 NCSTN DCPH1 KMT2D REXO4 FRS3 AGBL5 STYXL1 CCT8 MCM2 TPT1 NUF2 MTCH1 PAQR4 COASY COMMD2 MCU KHK CCT4 SARAF TBL3 PRKCSH ENTR1 FKBP4 NUTF2 PARD6B SNX3 MOB4 CCDC117 EWSR1 IGHMBP2 PCID2 MRPL21 MDH2 USPL1 WDR53 SLC25A45 NGRN RNASE4 RBM23 SERPINH1 KIFC2 ZNF467 STX16 TACR1 CBX3 METTL23 GFM2 KIZ ALOXE3 ABCC5 ACOT7 RMND1 VIPAS39 KMT2B LMNB2 RAB43 CMBL COQ9 TMEM259 HSPB1 BMF GTF2F1 TRA2B ENGASE RPS2 HSPA4 POLG STK40 HNRNPH3 ST13 CDK3 NDUFA12 SACK1E B3GALNT2 RPS5 EIF4A2 CYP24A1 TPD52 MORC4 RAB34 PRKD2 ARHGAP45 PGK1 KAT2A VPS51 IFT46 FEM1B RAB39A ADAT2 NSFL1C PAPOLA UNC13D IRF4 RBM25 TSPAN4 SLC45A4 UBE2B TRAPPC3 NCOR1 HSPH1 SLC27A4 GALT BCL10 ATXN1 CDKL3 GRIFIN ITGB3BP UBB DEDD2 IFT56 PIGL TRMO KDM3B RANBP2 CCT6A PLEC UBE2I TBC1D13 CLU CCDC57 ZNF337 JMJD6 LRRC27 CNN2 FGD6 LASP1 COPA COPS7A XPNPEP3 SPECC1 ATL3 RAB11B DNAJA1 IPO4 NMT2 DTX2 POLR3E HRNR NOP2 UBC TIMM21 H4C8 KREMEN2 FBXO45 ANAPC2 SERINC4 EFCAB7 CHCHD10 KDF1 MORF4L2 B4GAT1 B3GNT2 VAV1 HSPB9 CIPC CELSR1 VEZT CENPT RPL26L1 MYL6 TM2D3 JOSD1 HSP90AB1 ODAD3 TYW3 KLC1 BCO2 METTL9 MRPL24 RPL29 PRRG2 ADAMTS13 MBOAT2 NR0B2 PRADC1 TSACC MBOAT7 RHBDD3 PUF60 CWC27 SECISBP2 POLD4 IFT122 STIP1 PMVK SH2D3A CCDC97 PCGF2 PTOV1 CHORDC1 TEX19 ANKRD13D FXR1 LSM4 NBN METTL8 CPSF1 UBL7 UBE2D3 AZIN1 SLX9 TPD52L2 CHD3 ZNF250 PNRC2 EMC1 VIP FMC1 SNAP23 POLR2L DHX8 CAVIN3 HYPK CCT7 SACM1L BANF1 BRMS1L RPL18 POLR3B HSPD1 CALHM2 GPT GTF3C3 VRK3 PMPCA CENPA PTGES3 ADGRG1 DPCD DPY19L4 NDRG1 HSPA8 DNAJB5 PPP6R1 TIAL1 FBXO5 COQ8B TRIM52 TRIM41 PCBD1 ABHD3 MRPL18 NOSIP ARTN CAP2 STX18 CES2 DNAJB6 BAHD1 AHSA1 CDC73 UTP11
Column: 40246_2017_131_MOESM1_ESM.xlsx-Table_S2-HSF1_CanSig_Genes-HSF1-CanSig
Caption: To assess the statistical significance of the distribution exhibited in Fig. **1**  Statistical tests of observing HSF1-CanSig genes by chromosome arm. Table S2. List of 475 HSF1-CanSig genes. Table S3. List of 29 primary tumor sites. Table S4. Overexpression scores of HSF1-CanSig genes in each primary site. Table S5. Top 100 most frequently overexpressed HSF1-CanSig genes. Table S6. Genomic coordinates of syntenic genes. Table S7. Genomic coordinates of HSF1’s flanking genes. Table S8. List of TCGA studies queried in WebGestalt website. (XLSX 643 kb)

Genes (74): KDM1A HELQ SLX9 NAA50 UTP11 TRMT112 CALHM2 CCNL1 KDM3B DNPH1 PLEC SRSF7 CLIP4 KANSL1L NBN MOB4 KAT7 KIZ C11orf68 CES2 MROH6 NSA2 KLLN SREK1IP1 C17orf75 TMEM222 SARAF KDF1 GLA DCAF17 ARHGAP45 FRA10AC1 MAP3K7CL TSACC COQ8B BRF2 S100A16 COX16 TIMM21 PPP6R1 CWC27 SELENOW CHCHD10 PRADC1 TMEM259 CAVIN3 DPCD FBXO31 KAT2A TECR CAP2 RAB11B RPL13 MCU GPT C19orf33 CIPC TRMO VIP ARK2N TRA2B VIPAS39 CGAS ADGRG1 IMP4 TRAPPC9 SPR ACER2 EMC1 KMT2A CFAP418 BRMS1 DCPH1 MIDEAS
Column: 40246_2017_131_MOESM1_ESM.xlsx-Table_S2-HSF1_CanSig_Genes-Conversions

Genes (86): MRPL13 VPS51 COX16 UTP11 RAB39A ZFP36L2 HRNR TMEM259 RAB43 TRAPPC9 DPCD HELQ CHCHD10 CES1 SELENOW DPAGT1 B3GNT2 MCU MCM2 UBASH3A SLX9 MIDEAS TSACC KLLN KAT2A EMC1 PLEC IRF4 TRMO KDM1A ACER2 DNPH1 FRA10AC1 NSA2 IPO4 KDF1 TMEM222 VIPAS39 CAVIN3 CPAMD8 AK4 CALHM2 SPPL2B TRA2B ENGASE SREK1IP1 KMT2B METTL23 MOB4 NAA50 KANSL1L IFT46 NAT8 MROH6 TRMT112 PRADC1 ARHGAP45 KMT2D TECR KAT7 AK3 SARAF KDM3B PPP6R1 TIMM21 TACR1 CWC27 BRMS1L CGAS SRSF7 SERPINB8 ARTN DCPH1 KIZ KMT2A MAP3K7CL CIPC NOP2 TEX19 RAB34 FBXO5 B4GAT1 COQ8B ADGRG1 DCAF17 FMC1
Column: 40246_2017_131_MOESM1_ESM.xlsx-Table_S2-HSF1_CanSig_Genes-Unnamed_6

Genes (458): RAB43 KLHL25 CKS2 MTCH1 SREK1IP1 SLC25A45 NOP2 CALM1 PABPC1 PGAM5 MRPS18C NR0B2 KREMEN2 PRADC1 D2HGDH MAT2A CELSR1 LMNB2 MCM2 ABCC5 SECISBP2 CHD3 PTOV1 NMT2 ENY2 MRPS23 ST13 TPD52L2 PAPOLA FXR1 DNAJB5 CMBL BAHD1 NBL1 POLR2L POLR3B CALHM2 GALT PCID2 SARAF PMPCA PARD6B FBXO31 ATP2C1 HRNR HSP90AA1 SUGT1 IFNGR2 ZNF207 HSPD1 CES1 NAA50 BRF2 MLX RPH3AL HPS4 MYL6 VAV1 ZSCAN22 ALOXE3 ALG10 FKBP4 DCPH1 AANAT DTX4 STX18 NMNAT1 SLC33A2 CRELD1 TRMT112 UBE2I TRIM7 RBM25 RPL26L1 HSPB9 ITGB3BP RABGAP1L TM2D3 COPA BCL10 COX16 PAQR4 DNAJA4 TIMM21 BMF OSGIN1 ZNF526 TPD52 PNRC2 DHX8 TRMO CCT5 TCP1 APP VEZT PRKCSH DCAF17 DGKE KCNIP3 DRAP1 ATF3 SACK1E ZFTRAF1 HEATR6 ENGASE CES2 UNC13D AHSA1 STX16 GTF3C3 ANKRD13D CHCHD10 TAF7 VRK3 MRPL49 RAB39A OPA3 CHORDC1 RPL18 RPS7 TM9SF4 NECAP2 GABRE ZFAND2A NUDC REXO4 JOSD1 STIP1 STK40 KLHL26 CCT7 MAF1 ANAPC2 HSPE1 VPS51 UBC AZIN1 CPSF1 HUS1 SRSF7 SYNGR2 TSNAXIP1 SPR ZNF34 KLLN CSF3 KNTC1 MCU PTP4A2 TIGD6 SRRD BRMS1L PCGF2 ANGEL1 MBOAT7 HSPB1 PRAF2 TNPO3 HELQ GPBP1 ABHD3 ADGRG1 TSEN34 PTGES3 METTL9 PMVK S100A14 TMED3 S100A16 B4GAT1 GLA USP30 SERINC4 MRPL21 TRIM52 CBX3 HSP90AB1 ATXN1 KIFC2 CUL4A SOS1 MIDEAS KAT7 NCOR1 MDH2 MRTO4 MOB4 IPO4 ATP6V1A ZFP36L2 TRIB3 UBB EFCAB7 KDM1A CCT3 MRPS6 KBTBD7 BAG3 RNASE4 CDC73 IRF4 RBM23 PRKD2 DARS1 LRRC27 HSPA6 COMMD2 KLF10 METTL8 HSF1 HNRNPH3 STYXL1 HAO2 KANSL1L TSPAN4 DPY19L4 COQ9 LY6K CLU EMC1 SLC45A4 CCDC97 H4C8 MAP2K2 SERPINH1 KHK IL11RA DNAJB1 NUTF2 KIF21A IGHMBP2 TACR1 MRPL24 TRAPPC3 NDOR1 B3GALNT2 SLX9 RHBDD3 SNX3 NOSIP CCDC57 LSM4 UBQLN1 IMP4 UBASH3A RAB34 GUSB TIAL1 MUL1 PRDX5 SLC27A4 BANF1 KIZ CDKL3 ZNF180 FBXO47 CCDC117 IFT56 CAV2 SPPL2B SACM1L CYP24A1 RANGAP1 PSMB3 POLG N4BP2L2 PCBD1 TMEM203 AK4 MRPL13 DNPH1 CCNL1 UBE2O MED23 CENPT TEX19 DEDD2 UBFD1 KMT2D CIAPIN1 EARS2 BRMS1 SHF FBXO45 PTEN POLR3E CCT8 SPATA21 FRS3 VIP B3GNT2 METTL23 CIPC KPNA1 HYPK NSFL1C MORF4L2 MMP11 NAT8 IFT46 CRYZ NUF2 WDR53 TYW3 LCE1E RPS2 HSPA4 GTF2F1 ARTN ZNF337 PRRG2 BCO2 TPT1 RSRC2 KMT2A CPAMD8 ATL3 AK3 CRY1 SH2D3A SLC9A1 KLC1 CENPA EWSR1 POFUT3 GFM2 GPR4 DNAJB4 TRAF3 ANG P4HA2 PIGL FBXO5 LRP12 CAP2 NDRG1 PFAS TSACC TMEM222 RAB11B LASP1 MAP7D1 GNA15 CACYBP JRK ZNF467 PSMD3 SERPINB8 TBC1D10B NEIL2 MROH6 ADAT2 SPECC1 SNAP23 CNN2 SLC5A3 FEM1B COASY PSPH MRPL16 UBE2B MYL6B KAT2A MRPL18 CCT6A SPHK2 EIF1AD NGRN EEF1G RPL29 PBLD SHARPIN TRAPPC9 RPL13 NUDCD1 GPT DPCD DPAGT1 PEX3 RRAD PPP6R1 ACOT7 ADAMTS13 MAP3K7CL KDF1 NDUFA12 JMJD6 FBXO15 RMND1 NCSTN SCFD1 DNAJB6 DNAJA1 RHBDD2 HSPA8 UBL7 ODAD3 AGBL5 COPS7A KDM3B PMEPA1 PLEC LZIC XPNPEP3 TBL3 NBN TRA2B PUF60 USPL1 ZBTB25 CLIP4 FRA10AC1 STAT6 NSA2 HNRNPA2B1 TMEM259 ACER2 VIPAS39 WDR38 CDK3 ZNF473 ZCCHC2 CCT4 ENTR1 BMS1 RANBP10 HSPH1 POLL CWC27 HSPA4L UBE2D3 WDR45 ZNF250 GTPBP1 TMEM95 CUEDC1 MORC4 TCTN1 RPS5 MBD4 PPM1A SF3A3 FGD6 MBOAT2 EIF4A2 POLD4 GOLGA3 TBC1D13 RANBP2 TRIM41 TECR CGAS PGK1 IFT122 LTBP4 DTX2 LRRC59 FRMD8
Column: 40246_2017_131_MOESM1_ESM.xlsx-Table_S4-Overexpression-Gene; 40246_2017_131_MOESM1_ESM.xlsx-Table_S4-Overexpression-Official_Symbol

Genes (99): IFT56 STX16 MRPL21 CCDC97 CCT5 UBE2O FBXO45 SLC45A4 TNPO3 GUSB EIF4A2 PUF60 ZNF337 BRF2 HSF1 NAA50 NSFL1C NUDCD1 KIFC2 JRK ZNF34 TRA2B TSEN34 IGHMBP2 WDR53 ATP2C1 PARD6B PCID2 CCT3 MRPS23 CACYBP NCSTN CPSF1 KPNA1 ENY2 PMVK COMMD2 ZNF180 MDH2 MRPL24 COPA ATP6V1A CCNL1 HSP90AB1 ZFAND2A ABCC5 FRS3 DNAJB6 TSACC ZNF250 TPD52L2 ZNF526 COPS7A PRKCSH CUL4A AZIN1 B3GALNT2 FXR1 NOP2 NUF2 MCM2 PABPC1 EARS2 PSMD3 METTL23 MAF1 TRAPPC9 LY6K KAT7 JMJD6 LRP12 MBD4 CBX3 AGBL5 PSPH STYXL1 CCT6A PLEC TM9SF4 ZFTRAF1 SLC33A2 TBC1D10B SHARPIN TRIB3 MROH6 NDRG1 HUS1 NBN DPY19L4 OPA3 HEATR6 TPD52 FKBP4 PPP6R1 CDC73 MRPL13 LRRC59 MTCH1 ZNF473
Column: 40246_2017_131_MOESM1_ESM.xlsx-Table_S5-Top_100-Gene

Genes (158): POLR2K TG ESRP1 PTDSS1 MTDH CA3 RNF19A ZNF704 ODF1 NTAQ1 KCNQ3 TATDN1 ABRA NRBP2 GDF6 PPP1R16A GSDMD TRAPPC9 LYNX1 PTK2 ERICH5 ADCY8 CYC1 DERL1 ARHGAP39 TMEM67 CHRAC1 MYC POP1 TRPS1 MATN2 FABP4 TRIB1 EEF1D ZNF34 SLC26A7 OSR2 FOXH1 WWP1 ATP6V0D2 GRINA ARC CALB1 TRHR CPSF1 KCNV1 TONSL GFUS EIF3H CYRIB CA1 ZNF706 FABP9 RMDN1 ASAP1 DECR1 RPL30 ZHX2 MED30 MMP16 TSNARE1 MAPK15 RALYL EMC2 SAMD12 LAPTM4B NDUFB9 RAD54B LRRC14 RIPK2 PMP2 PLEKHF2 RECQL4 TPD52 COMMD5 SLA MTSS1 ZHX1 LY6D KCNK9 ANKRD46 UQCRB ZNF572 PTP4A3 AZIN1 PABPC1 PUF60 RSPO2 LRP12 LY6H CHMP4C THEM6 ADCK5 ENY2 OPLAH KLF10 MROH1 CDH17 HSF1 RAD21 ST3GAL1 YWHAZ NBN ZFTRAF1 TNFRSF11B SCRT1 EBAG9 BAALC STK3 GPAA1 MAF1 LRATD2 UBR5 COLEC10 CTHRC1 DPYS RPL8 ANGPT1 CPNE3 SQLE EXOSC4 CYP11B1 CA2 PDP1 INTS8 SDC2 TMEM65 TYW2 NUDCD1 LRRC24 LY6E EXT1 HAS2 DNAAF11 PHF20L1 CPQ DGAT1 NDUFAF6 EIF3E SLC39A4 GML GEM CCDC166 GPT TBC1D31 CCNE2 NDRG1 MAL2 NCALD FABP5 SHARPIN LRRCC1 NSMCE2 VPS28 ATP6V1C1 KHDRBS3 TP53INP1 KIFC2
Column: 40246_2017_131_MOESM1_ESM.xlsx-Table_S6-Synteny-Syntenic_Analysis_for_29_HSF1-CanSig_8q_Genes

Genes (19): KLF10 PABPC1 NDRG1 PUF60 TPD52 ZFTRAF1 LRP12 NUDCD1 SHARPIN MAF1 GPT KIFC2 AZIN1 HSF1 MRPL13 NBN CPSF1 ENY2 ZNF34
Column: 40246_2017_131_MOESM1_ESM.xlsx-Table_S6-Synteny-Unnamed_1

Genes (266): CYP11B1 ST3GAL1 PABPC1 RSPO2 ODF1 UQCRB VPS13B SLC25A32 UTP23 GRHL2 PLEKHF2 SCRIB LAPTM4B MMP16 WWP1 EPPK1 RIMS2 SNX16 KLHL38 CYP11B2 EMC2 CA13 PSKH2 POLR2K OSGIN2 RBM12B NUDCD1 TPD52 FABP4 ENPP2 MTDH DPYS PLEC GSDMD DGAT1 DSCC1 ZNF250 LRRC14 RPL8 GRINA FAM135B DNAAF11 SQLE EBAG9 RGS22 PPP1R16A LRRC69 ANKRD46 CPSF1 AGO2 TAF2 POU5F1B LYNX1 TNFRSF11B CNGB3 RUNX1T1 FBXO32 RNF19A MYC SLA NDUFB9 GFUS HAS2 DCAF4L2 GPAA1 TG PARP10 GEM GPIHBP1 OPLAH ZFAT ERICH5 TSNARE1 LY6H ZNF704 ZNF7 GDF6 ATP6V0D2 RNF139 ESRP1 PDP1 SLURP1 ZHX2 LRATD2 FSBP SLC45A4 NDUFAF6 RHPN1 PKHD1L1 AZIN1 POP1 ZFP41 JRK CA1 RECQL4 EEF1D ATAD2 DENND3 RAD54B FABP5 CALB1 NBN ENY2 ARC GSDMC CPQ TRPS1 ABRA PAG1 CHMP4C MTBP SYBU ZFAND1 COX6C PUF60 ADCK5 SAMD12 OC90 TRIB1 LRRC24 LY6E SPATC1 IMPA1 ASAP1 ZNF696 MED30 COL14A1 ZFPM2 LRP12 FAM91A1 COMMD5 PTDSS1 TMEM65 ADCY8 SLC33A2 DERL1 PTK2 LRRCC1 DECR1 CSMD3 SLC52A2 MAFA OXR1 RALYL BOP1 KCNS2 ARHGAP39 DPY19L4 GLI4 SLC30A8 STK3 CTHRC1 CA3 DEPTOR ZNF517 KHDRBS3 SACK1A ZNF623 FBXO43 OTUD6B HHLA1 SDC2 ZNF706 FOXH1 TATDN1 EIF3H KLF10 KCNK9 SHARPIN MAF1 MAPK15 NSMCE2 ZNF34 TMEM71 DCAF13 VPS28 GPR20 KCNV1 CDH17 CNBD1 MATN2 RMDN1 YWHAZ ZNF251 EIF3E SPAG1 MRPL13 CA2 CYC1 LY6K RIPK2 KIFC2 ZNF572 CCNE2 RAD21 COL22A1 NRBP2 EXT1 NTAQ1 SLC39A4 NIPAL2 TMEM64 TONSL LYPD2 CYRIB FER1L6 PSCA NCALD SLC26A7 TRHR SNX31 CPNE3 RRM2B DCSTAMP THEM6 ANXA13 ZFTRAF1 MTSS1 TP53INP1 TYW2 LY6D FABP9 ATP6V1C1 UBR5 FBXL6 ANGPT1 SCRT1 GPT FABP12 ZBTB10 BAALC INTS8 OSR2 AARD GML CATSPERQ NDRG1 MROH6 NECAB1 PMP2 CHRAC1 SLC10A5 MAL2 HSF1 ZHX1 TBC1D31 SLC7A13 FZD6 CCN4 COLEC10 ZNF707 TRIQK TRAPPC9 SNTB1 TSPYL5 KCNQ3 EFR3A MROH1 TIGD5 TOP1MT EXOSC4 TMEM67 E2F5 TMEM74 RPL30 PHF20L1
Column: 40246_2017_131_MOESM1_ESM.xlsx-Table_S6-Synteny-Unnamed_5

Genes (21): MAF1 CPSF1 WDR97 SLC52A2 SLC39A4 BOP1 CYC1 HSF1 SHARPIN EXOSC4 MROH1 FBXL6 HGH1 CATSPERQ ADCK5 DGAT1 SCRT1 TONSL VPS28 GPAA1 SCX
Column: 40246_2017_131_MOESM1_ESM.xlsx-Table_S7-HSF1-Neigbhors-HSF1_Neighbors_hg38

Genes (26): PUF60 LRP12 PABPC1 TRAPPC9 MROH6 SHARPIN NUDCD1 HSF1 ENY2 SLC33A2 NDRG1 PLEC SLC45A4 MAF1 TPD52 ZFTRAF1 DPY19L4 AZIN1 JRK KIFC2 ZNF34 CPSF1 NBN ZNF250 MRPL13 LY6K
Column: 40246_2017_Article_131.nxml--Gene_symbol
Caption: Next, we examine whether the skew distribution of 8q genes in the top **1**  Twenty-seven out of the top 100 high-scoring HSF1-CanSig genes are clustered near the end of chromosome 8qPUF60HSF1NUDCD1MRPL13ENY2CPSF1SHARPINAZIN1MAF1PABPC1TRAPPC9ZNF250ZNF34NBNJRKDPY19L4CYHR1TPD52PLECMFSD3KIFC2C8ORF37NDRG1SLC45A4MROH6LY6KLRP12

Paper: PMC5740759
